Paper: PMC8514013 (part 1 of 2)
Gene lists read by software from the paper's tables and supplementary files (Rummagene). Names were converted to human gene symbols, whatever the organism studied; row order is not kept.

Column: bloodcandisc-2-450-s007.xlsx-U_vs_M_mRNA-Unnamed_2
Caption: we identified 681 upregulated and 91 downregulated genes in malignant cells (M01–30; Fig. 3H; **Supplementary Table S6**)  Supplementary Table 6
Genes (754): SCAMP4 ABRACL CTSA GBP2 PLAAT4 PRDM1 HNRNPF CMTM7 H2AJ CD38 ADA MSN IFITM2 ISG15 TUBB4B ARL6IP1 CYBA RCSD1 CLIC1 SOD1 TMEM14A YPEL5 TBXAS1 EEF1D PPP1R15A JUN TAP1 SLC9A9 ATP6V0E1 ACTB PPP6R2 PLK2 NUCB2 SORL1 ACTR3 DAAM1 ARGLU1 CXCR4 SIT1 GBP5 GK UBE2L6 WNT10A YWHAZ BLVRA ATXN1 MAL IL2RA DYNLL1 EIF3E PPP1R18 PPIA FLNA NDUFS7 COPE PTPN7 TMIGD2 PPP4C FDX1 HLA-DPB1 CDCA7L AP2M1 GLB1 LMAN2 INPP5D NDUFV2 MEAF6 PCMT1 CD47 LGALS9 ETFA FNBP1 RBMX2 TUBA1B GNG2 NSA2 TPT1 SAT1 NICOL1 MYO1E RESF1 PSMB6 MVP CD7 CD164 CTHRC1 MGST2 NAP1L4 HES4 NOP53 AP1M1 RNF167 FABP5 MGST3 AURKAIP1 TSPAN5 YWHAQ PPP1CA SLC25A5 NACA NCOR2 OXNAD1 ARF5 UBL5 SRRT RER1 ITGB1 GRK2 ARL6IP5 OAZ1 ILK AIF1 ATP6V0B TXNIP CEP57 TNFRSF4 ARSG FMNL1 SPTAN1 EEF1G PRELID1 MACROH2A1 OTUB1 DNAJB1 R3HDM4 TM9SF2 UTRN SCAMP2 HPGDS ADRM1 AHNAK PDE4DIP WDR83OS YWHAB MCM5 LGALS3BP LRRC32 SRI CBLB ZNF267 CCR7 SKA2 PCSK7 HPSE IKZF2 S100A4 RAB37 PPP1R12A SLC25A3 PLEC TECR PBXIP1 MT-CO1 NSMCE1 COCH ARHGAP30 RAB1B SLC40A1 PDCD5 COX6A1 UBASH3B PTPN6 GLUL HSP90B1 FUT7 FKBP1A ATP5MF SEC61B AKAP13 YWHAH TIGIT TADA3 PIH1D1 AP2S1 CD28 GSTP1 CD151 DEK LRP10 VOPP1 NDUFA6 FAS OGDH TMSB4X HM13 TMUB1 SUB1 SH3KBP1 LSP1 PPP2R5C RBPJ PELI1 TRABD METTL8 EZR TLN1 CFL1 SPCS3 TRAF3IP3 CCDC167 DSTN RHOH LIMS1 SH3BP1 IL21R S1PR4 PTPRCAP TPI1 CD58 LRRC8D TYMP ECH1 RAB27A SEMA4D CCR4 HSP90AA1 RBX1 CADM1 TMEM179B ZNF292 TOMM7 CELF2 ATP1B3 HMGB1 IQGAP1 UBE2I TCF4 CD99 SYT11 RHOA FLT3LG LCP1 PTPRN2 GPR155 DNAJC15 PFDN5 SASH3 GPRIN3 TCF7 SHISA5 PGAM1 TCEA1 EEF1B2 GET3 ESYT1 MAP4 ANXA6 RUNX2 ID2 PAPSS1 HLA-A ACTN1 ARHGAP10 SHMT2 CST7 PFKP EIF2S3 NELL2 CDC25B THADA GNB2 PAK2 BCL2 MGAT4A CD9 TNFSF11 LMO4 CPA5 OGT NDUFB10 SRGN PKM PLD1 SLC66A3 DUSP1 TMEM43 MBP PFN1 SLC25A46 PPP1CC CSTB HSH2D HMGN4 LMNA PIN1 STING1 SPINK2 MYL6 DUT RORA FOXP1 PIK3R5 TRIB1 HLA-DRB5 ARPC2 LCK CALM1 LRRFIP1 LY6E RSRP1 OCIAD2 HNRNPA2B1 STAM SELENOT DBI LMAN1 EID1 KCNAB2 LIMD2 CEP128 SELENOS SIRPG NIBAN1 ASXL1 USP46 CDK2AP2 DOK2 WAS RHBDL1 CISD2 CAPN1 TCEA3 GTF3C6 RNF213 SMAP2 BTG1 ADAM8 SEPTIN6 GALM ATP6V1F TTN ELAPOR1 CARHSP1 C12orf57 TMEM120A CDC123 ACTR2 CD63 GNLY CAST FYB1 PRDX1 CAP1 CDHR3 BCAP31 RSL1D1 BEX2 TAGLN2 HCST SEC11A TRAPPC1 PDIA6 ANXA11 PLAC8 ZAP70 RABAC1 TPO EPB41 GRK6 BSG CAPZB ARHGDIA SEM1 GNG5 NPDC1 ORMDL2 VDAC1 KIF5B LRRC8C ARMC2 TXN POMP PTGER2 CCT5 TMCO1 CD53 S100A6 MT2A MYO1G ISG20 DUSP10 CD4 TFRC GSTK1 ARPC1B MAP4K1 PSMD8 MYOF TSPAN14 DYNLRB1 ESYT2 FTL PARVB REEP5 TSPAN8 PTMS PSMA4 HMGB2 SMC4 PTHLH FDFT1 SP100 PSMA7 ARID5B CTSC RAC1 BAX ALPK2 ZNHIT1 LAP3 BEX4 NT5E SPOCK2 RAB8B LAMTOR2 NCF1 STK10 UBL3 JUNB NAPA GRAMD1C ADAP1 PTTG1 TPR SATB1 ANKRD10 CD3D GDE1 CNIH4 EMP3 CAV1 ATP5F1B PRKCB TMEM50A IL32 MSC AP1S1 HLA-DRB1 ATF5 PRDX6 SCCPDH SSR3 BST2 ADK SELL EIF3A NINJ2 SYNE2 ITGB7 GNAI2 MYO1F TMEM165 GPR25 MDH2 FOS TPM4 TGFB1 CALM2 FOXP3 GOLGA7 COMMD6 GADD45B COX8A GAPDH PFKL ANKRD28 MAZ CCL5 CYBC1 ELOVL1 TIAM1 PGM2L1 TMEM59 CAPZA1 LAT ACTN4 ANXA2 ST13 CD27 ARHGAP45 DDX11 TMX4 HLA-DQB1 PLP2 NDUFB2 IFI16 KRTCAP2 KIR3DL2 CANX RNH1 HSBP1 CRIP1 ADAR FBXW5 CORO1B RGS2 PCED1B DDX39A ARF1 CAPN2 WNK1 GATA3 CD2 PSME2 PFDN4 NDUFB3 CCR10 LGALS1 SH2D2A SH3BGRL3 SUMO1 SKAP1 DUSP4 PSMB8 ROCK1 RCAN3 CD70 PRDX3 UQCRB TALDO1 ATP6V0D1 EEF1A1 JPT1 STAT1 LTBP4 MTHFD2 GDI1 CCDC50 PSMB10 HLA-DQA1 SHKBP1 NUDT5 HPRT1 RUNX3 ZNF365 AIRE PNRC1 CD82 ARPC5 BATF HERPUD1 RAB25 CD69 YWHAE CALR RILPL2 CD40LG GTSF1 PIM1 ICAM3 AKAP9 UQCRC1 VSIR RRBP1 SMCO4 IL4R MT-CO2 ABLIM1 UPP1 COX5A MALT1 TMT1A ATP1B1 YIPF3 CARD16 TNFRSF1B M6PR CCDC88C EPS8L2 RABGAP1L TBCB TNFSF10 PHLDA1 SYNGR2 MPRIP ATP2B4 CPM STAT4 CSK CNPPD1 RGS13 PPIB CASP8 TSC22D4 ATP5F1C PPFIBP1 MAP1LC3A SLC75A1 RIC3 NDUFB7 TEX264 TMBIM6 TLK1 RBMS1 CFLAR UCP2 CDC42SE1 RTKN2 CD52 ANXA1 EIF4E2 S100A10 UBC TMED9 ELOB C1orf162 HLA-DRA STMN1 ELOVL5 PRDX5 FAU CYB5A SLC38A1 CDKN2A CHMP2A PSMB2 SMARCA2 FBRS RALGDS H2AZ2 HAPLN3 OPTN JAK3 LBH ACTG1 SNRPG ATP5F1A ACP5 TBC1D10C PRF1 ANXA5 CHST7 PABPC1 DOK5 TUBB H2AZ1 AKAP7 PPM1M LAG3 PSTPIP1 ITM2C NME2 ARPC3 TRABD2A VIM WDR1 HSPA1A CACNA2D4 KMT2A EVI2B TRIB2 RNF149 S100A11 SPN SNED1 COTL1 DDHD1 TRMT112 PYCARD TRIO NSD3 HACD1 RBBP4 KLRB1 PDCD10 TNFAIP3 FERMT3 CLTA EZH2 LRRFIP2 NME4 MBNL1 FOXB1 TWF2 PARP1 UQCRC2 PSMA5 KCNN4 DDB2 NDUFA12 IL2RG NDUFS6 VAMP8 PMAIP1 LGALS3 SLFN5 PSMB9 BCAS1 PCSK1N PPM1G CTSB CAPG TSLIG1 NAB1 WSB1 CD74 TOX2 RPN1 TMC6 TNIP2 TUBA1C EPSTI1 HLA-C ATP5MC3 SELPLG LYPLA1 SERP1 IL7R KLHL42 CORO1A MT-ATP8 RAC2 SEC11C ATP8A1 USP15 INPP5F CD6 EEPD1 HCLS1 MOB1A CLEC2B PSMB3 CTLA4 LTB HNRNPLL DEF6 APMAP PERP CEBPA LIME1 TCIRG1 AQP3 SUN1 H3-3A CIAO2B MYH9 KRT7 TXNDC17 SUN2 IRF7 NT5C UBA52 KLF3 RGCC CDCA7 ALOX5AP GMFG CD48 KLRG1 NHERF1 HLA-DPA1 GUK1 DECR1 BRK1

Column: bloodcandisc-2-450-s007.xlsx-U_vs_M_ADT-Unnamed_2
Caption: we identified 681 upregulated and 91 downregulated genes in malignant cells (M01–30; Fig. 3H; **Supplementary Table S6**)  Supplementary Table 6
Genes (20): CD38 CD99 CD82 CD7 ICOS CD28 SELL CD52 CD274 TIGIT ENTPD1 CCR4 CD86 NT5E FAS PECAM1 IL7R TFRC CD69 B2M

Column: bloodcandisc-2-450-s007.xlsx-U_vs_I_mRNA-Unnamed_2
Caption: we identified 681 upregulated and 91 downregulated genes in malignant cells (M01–30; Fig. 3H; **Supplementary Table S6**)  Supplementary Table 6
Genes (260): MYL6 ANXA2 OPTN SATB1 CORO1B FTH1 NPDC1 CD63 WDR1 GLIPR2 S100A6 BCL2 HLA-DQA2 JUN NDUFA6 ZNF365 B2M IL32 GNB2 RABGAP1L SH3BGRL3 PDIA6 HMGB1 SEC11C C12orf75 CD74 RHBDD2 TIGIT TENT5C SPINT2 EVI2B LIME1 MT2A TNFRSF1B CD99 IL7R ARID5B TGFB1 DBI ARPC2 PRMT2 GLIPR1 CCR7 RGS2 S100A11 PRDM1 LGALS1 BAX CTLA4 LRP10 NINJ2 RGS10 PTMS IL10RA OXNAD1 ATP6V0B CTSC PPP1R18 GUK1 TPM4 TMX4 PCED1B ABLIM1 STING1 C1orf162 GBP5 TYMP PSMA7 ALOX5AP RCSD1 CAPG HLA-DPA1 PELI1 DSTN S100A10 CAST PRDX1 GATA3 DOK2 DYNLRB1 REEP5 EEF1G PLAC8 NUCB2 CD7 YBX1 ARHGDIA IFITM2 TBCB ITGB2 OAZ1 SUB1 IL2RA CD52 SYNGR2 ITGB7 LSP1 STAM SRGN CST7 ATXN1 TMIGD2 TAGLN2 LRRFIP1 CARD16 MYO1F ARF1 HLA-DMA ACTN4 COTL1 PSMB9 ADAM8 PPP1CA SAT1 RTKN2 MSC GDE1 SLC75A1 SNED1 UBC DUSP1 CALM1 SLC25A46 PSMB8 HLA-A PI16 CDC25B ACTB TUBA4A FAS ACTN1 PPP2R5C CEP57 RILPL2 SELL MYADM CRIP1 HLA-DRB1 PFN1 ZYX TMEM50A CCL5 COPE TPI1 GAPDH CYBA FOXP3 PSMD8 PRELID1 ISG15 PPIB ANXA5 TRABD2A ATP1B1 CCR4 CLIC1 SERP1 EEF1A1 PTPRCAP CBLB CD58 COX5A AHNAK YWHAZ NSMCE1 AIF1 HLA-DQB1 CCR10 NOSIP EEF1B2 ITM2C FLNA SHMT2 WNK1 PLP2 ARPC1B DAAM1 PIM1 MYH9 PFKL ADK KLRB1 NHERF1 TMBIM6 VIM ISG20 ICAM3 PIK3IP1 NIBAN1 TWF2 EMP3 PSMB3 EID1 HLA-DPB1 CAPN2 CTSA SORL1 NICOL1 MGAT4A TTN DNAJB1 SH3BP1 TGFBR2 LAG3 ANXA6 SEC61B VAMP8 YWHAB SELPLG TXN LTB HLA-DRB5 SIT1 NCF4 NT5E FDX1 CORO1A CTSB TNFRSF4 ARPC3 LCP1 ITGB1 KIF5B FOS JPT1 EZR HLA-DQA1 PAXX ATP2B1 YWHAQ ID2 CRIP2 MYO1G PMAIP1 MBNL1 DUSP4 HERPUD1 CFL1 CADM1 TCF7 ATP5MF CCDC167 ALDOA SQSTM1 ACTG1 S100A4 HLA-DRA LRRC32 LMO4 CAPZB NELL2 EIF3A GSTK1 HSP90AA1 RAB37 TTC39C TAP1 FBXW5 HCLS1 TOMM7

Column: bloodcandisc-2-450-s007.xlsx-U_vs_I_ADT-Unnamed_2
Caption: we identified 681 upregulated and 91 downregulated genes in malignant cells (M01–30; Fig. 3H; **Supplementary Table S6**)  Supplementary Table 6
Genes (11): CD7 SELL NT5E CCR4 CD99 CD27 TIGIT ENTPD1 IL7R FAS CD58

Column: bloodcandisc-2-450-s007.xlsx-I_vs_M_mRNA-Unnamed_2
Caption: we identified 681 upregulated and 91 downregulated genes in malignant cells (M01–30; Fig. 3H; **Supplementary Table S6**)  Supplementary Table 6
Genes (227): SPINK2 AP1M1 HLA-DRB5 TENT5C PTHLH CFLAR CDKN2A NSMCE1 PARP1 BST2 RBMX2 RGS13 PASK SMARCA2 EPB41 DAAM1 HNRNPA2B1 CTHRC1 ZAP70 KLRG1 DOK5 RESF1 CD3D EIF1 TAP1 SELPLG LBH ITM2C SIRPG ITGB1 SELL CD99 GLIPR1 GZMA TOMM7 RHBDL1 DDX11 TMBIM6 CTLA4 FAU TUBB MT-CO2 MT-CYB FXYD5 PFDN5 RHOH TPR RBBP4 KCNN4 STMN1 LMO4 CSK CAV1 NCOR2 SLC75A1 MT2A CBLB CD70 IL6ST MT-CO3 HPSE S100A11 TSPAN5 CDK2AP2 PPFIBP1 PPDPF BIN1 COTL1 EEF1D UCP2 GPRIN3 ARSG DDHD1 PCSK1N LMNA IL4R HPGDS GNAI2 PLK2 VOPP1 PIK3R1 HCST AQP3 PIH1D1 PTPN6 MYADM SORL1 GPR25 LIMS1 PDE4DIP LAG3 ISG20 PLAAT4 DUT HMGB2 PELI1 LIMD2 TPT1 CST7 ARPC5 GTSF1 FTL RAB27A ANXA2 TSHZ2 SRRT SYNGR2 NOP53 CXCR4 CD7 TSPAN8 MGST2 CD69 PPIB CCDC167 LTB ARL6IP1 ARPC1B ARHGAP30 PLD1 HLA-DQA1 HMGB1 DNAJB1 CD38 ATXN1 INPP5F ATP5MF HES4 NINJ2 SCCPDH ACTG1 GNLY MYOF MAP1LC3A RORA MT-CO1 AIRE MGAT4A JUNB RAB25 GSTP1 PERP ATF5 TPM4 FTH1 CD28 CCDC50 TECR DDX17 MPRIP TIMP1 ANKRD10 CPA5 TSPAN14 CACNA2D4 LGALS3 CARHSP1 DYNLL1 NDUFA12 HSPD1 ANXA1 COX5A RHOB SLC25A46 CCR7 TCF4 PTMS EPSTI1 RGS2 EEPD1 TRIB1 TRAF3IP3 CHST7 SEM1 ELAPOR1 RABGAP1L HACD1 TRIO ISG15 NAP1L4 FYB1 PTGER2 CELF2 NICOL1 VSIR ATP1B1 CD27 MAL SBDS PLEC MBP ATP8A1 PTPRN2 LRRFIP2 KIR3DL2 COCH CCL5 TNFAIP3 ALPK2 MCM5 JAK3 MYO1E CDCA7L LEF1 CRIP2 SUN1 DUSP1 CADM1 GADD45B JUN IL7R S1PR4 ANXA5 MT-ATP6 MT-ND4 YWHAH PSMB8 CLEC2B PGM2L1 TIGIT AHNAK CYB5A BTG1 S100A6 EEF1A1 ZFP36L2 SAMSN1

Column: bloodcandisc-2-450-s007.xlsx-I_vs_M_ADT-Unnamed_2
Caption: we identified 681 upregulated and 91 downregulated genes in malignant cells (M01–30; Fig. 3H; **Supplementary Table S6**)  Supplementary Table 6
Genes (12): CD99 CD44 CD38 CD52 CD28 B2M CD7 ICOS CD69 TFRC CD86 CD274

Column: bloodcandisc-2-450-s007.xlsx-FOXP3_mRNA-Unnamed_2
Caption: we identified 681 upregulated and 91 downregulated genes in malignant cells (M01–30; Fig. 3H; **Supplementary Table S6**)  Supplementary Table 6
Genes (75): FOXP3 CST7 LAG3 TIGIT LDHA STAM CBLB JUN S100A4 ITM2C MT-ND3 PMAIP1 CD7 HLA-DPB1 YWHAQ NFKBIZ HLA-DRB1 HOPX USP15 ISG15 ARHGAP15 CD74 MAL ALOX5AP TTN SPINK2 TIMP1 PELI1 DSTN GZMA MT-ND2 EZR RTKN2 MT-ATP6 SIRPG IL7R LGALS1 NOSIP SELL ANXA1 ARID5B CTSW CLU CTLA4 HLA-DQA2 CAPG SH3BGRL3 SHMT2 TSPO NT5E HLA-DRB5 TUBA4A C1orf162 HLA-DRA HLA-DPA1 ITGB2 CCL5 PCSK1N MT-ND4L GLUL LYAR CD6 ANXA5 SAT1 JUND NSMCE1 ID2 CD40LG C12orf75 FCMR TNFRSF4 LRRC32 SESN3 S100A6 HCST

Column: bloodcandisc-2-450-s007.xlsx-FOXP3_ADT-Unnamed_2
Caption: we identified 681 upregulated and 91 downregulated genes in malignant cells (M01–30; Fig. 3H; **Supplementary Table S6**)  Supplementary Table 6
Genes (7): CD7 CD82 CD27 CD2 ENTPD1 CD5 NT5E

Column: bloodcandisc-2-450-s007.xlsx-Clonal_mRNA-Unnamed_2
Caption: we identified 681 upregulated and 91 downregulated genes in malignant cells (M01–30; Fig. 3H; **Supplementary Table S6**)  Supplementary Table 6
Genes (30): LTB ID2 CD6 GZMM SAT1 NOSIP TXNIP JUN GZMA LGALS1 CD2 CLEC2B PELI1 CD7 LGALS3 HLA-DRA HLA-DQA2 HCST HLA-DRB5 HLA-DRB1 HLA-DPA1 CCL5 CST7 CD74 NSMCE1 FYB1 SELL HLA-DPB1 LAG3 ANXA1

Column: bloodcandisc-2-450-s007.xlsx-Cycling_ADT-Unnamed_2
Caption: we identified 681 upregulated and 91 downregulated genes in malignant cells (M01–30; Fig. 3H; **Supplementary Table S6**)  Supplementary Table 6
Genes (11): ENTPD1 CD86 ITGB1 CD52 CD2 NT5E ICOS ITGB7 CD69 TFRC CD38

Column: bloodcandisc-2-450-s007.xlsx-ATL01_M1_vs_M2_mRNA-Unnamed_2
Caption: we identified 681 upregulated and 91 downregulated genes in malignant cells (M01–30; Fig. 3H; **Supplementary Table S6**)  Supplementary Table 6
Genes (223): HLA-DRB1 H2AC6 TNFRSF18 CTHRC1 DOK2 COPG2 CFAP36 SAMD3 GMDS IL16 AQP3 ITGA4 NPC2 MT-ND4 DOCK8 TMEM167A CHN1 LDHA ANXA1 DDIT4 FYB1 H2AZ1 CD274 RGS13 MAL LSP1 GALM LITAF NR4A2 TOB1 DECR1 ANXA5 TRIM69 VSIR PLK2 WAS PTDSS1 CDK2AP2 PSMA4 CIAO2A CD55 RAB27A PPP2R5C SELENOS LGALS1 RAB25 CLTA ADI1 SIT1 CCR7 TENT5C ITM2C TSC22D3 MT-ND2 NSMCE2 NDUFA12 PNRC1 MGST3 COX5A ATP5MC3 DMAC1 SOCS3 TNFSF8 CD7 DNAJB1 ETFA TPM4 BST2 CCNDBP1 CNN2 EVL GNG5 PPP1R18 CEP57 DENND2D GNG10 TMOD3 CTSA RASIP1 GNLY STAT3 ARPC5 HSP90AA1 DNAJB9 RNF125 HLA-DPA1 NPDC1 LMO4 UBE2L6 PLGRKT CD9 CD47 DYNLL1 IER2 HSPB1 TBXAS1 SERF2 CD53 BATF PI16 CRIP1 EAPP HSBP1 SLC2A3 GIMAP4 CDKN2A SPINK2 CBLB CADM1 CD2 SAT1 RAC2 KLRG1 TXNIP S1PR4 MYL12B RHOF CASP1 LMAN1 IFNGR2 LAT SEC11A FCRL3 KLF2 FOXP1 SEC61B WDR45 MT-ATP6 S100A11 TRAF3IP3 CCDC167 NUDT5 SEC11C TMEM123 TPGS2 ATP5F1C DUT TNFSF10 ANP32A CES1 SPINT1 PIM2 SMARCA2 PPIB PPDPF UCP2 MYO1E CD69 SRP14 RILPL2 PTMA ACAA2 GPX4 PRKCB HLA-DPB1 SERPINB1 COX6C SELL SCAMP2 FBXO32 SLC25A5 NHERF1 ARGLU1 MDH1 TLE5 KLF6 UBL7 CSK BIRC3 BTG1 ITM2A SESN3 PDIA3 C18orf32 RNF138 TSPAN8 PTPN6 PCSK1N PUM3 SELPLG MEST BCL2A1 SRRT ZCCHC12 FOS TMEM179B VAPA ATP5IF1 GTF2A2 PABPC1 JUNB ACP5 LIMD2 LTB PARP1 YWHAE CSRNP1 NOSIP CXCR4 TXNL1 MT-ND1 KLRB1 DUSP2 THADA ZFP36 PERP GPR65 PMAIP1 ISG20 NT5E FKBP1A ATP5F1A IQGAP2 AK3 ITGB2 RAB37 GTSF1 RAB11A CDC25B IL7R C15orf61 CYBC1 ANXA2

Column: bloodcandisc-2-450-s007.xlsx-ATL01_M1_vs_M2_ADT-Unnamed_2
Caption: we identified 681 upregulated and 91 downregulated genes in malignant cells (M01–30; Fig. 3H; **Supplementary Table S6**)  Supplementary Table 6
Genes (19): CD19 CD7 CD274 HAVCR2 NCR1 ITGB1 CD69 ITGA6 CX3CR1 CCR5 TFRC CD27 TIGIT FAS PECAM1 SELL NT5E CR2 CXCR3

Column: bloodcandisc-2-450-s007.xlsx-ATL01_M1_vs_M3_4_mRNA-Unnamed_2
Caption: we identified 681 upregulated and 91 downregulated genes in malignant cells (M01–30; Fig. 3H; **Supplementary Table S6**)  Supplementary Table 6
Genes (310): FKBP5 BBLN HLA-A IAH1 NHERF1 LAMTOR4 CTSL NAB1 CD274 DUSP4 VCP MT-CO2 HLA-C NDUFB2 STOML2 HLA-B BLVRA KDSR IMPDH1 ACTB CNIH4 HLA-DRA NFKBIA BIK TOB1 CDKN2D LTB TSC22D4 MT-ND4L ANKRD12 TES SESN3 PTHLH CDK2AP2 SSBP1 SORL1 SP100 HADHB TXNIP CXCR4 CAPZA2 ARPC1B MT-CO3 NRGN RBM3 IFRD1 BIRC3 ITM2A JMY HMOX2 AP2M1 H2AC6 TPM4 H2AJ MEST SND1 TIMM8B PDAP1 DERL1 HILPDA KLRB1 CASP8 UQCRB BRK1 CD99 EIF1AY ATP5F1A GNG5 MS4A6A DNAJB1 NAMPT NUDT2 ZNHIT1 KLHL42 FBLN7 YWHAQ SERPINB1 FOXP3 CNBP HSPB1 COQ10B CYRIB LMO4 NOP53 ACP5 DDIT4 CTHRC1 AKR1B1 PTRHD1 MT-CYB LEPROTL1 FYB1 DYNLL1 MT-ND3 CTLA4 CDKN2A DBI CAV1 S100A11 GALM SLC25A5 DENND2D ST3GAL1 PTPN7 ISG20 UTP23 CHN1 BTG3 ITGB1BP1 NR4A1 ARF5 LITAF PRDM1 PHF19 STK17B HSBP1 GNG4 NDFIP1 CCT4 PLGRKT CMTM7 GNLY ACP1 PRMT2 APBB1IP IER2 PRDX4 NDUFB6 CEACAM21 GLUL PSIP1 SELENOH KLF2 ZCCHC12 SRRT NT5E M6PR DDHD1 TXNL1 MT-CO1 CYBC1 ABRACL ADD3 CHLSN TSC22D3 PPFIBP1 SLC66A3 YWHAZ GNB2 CRIP1 GDE1 STAT3 TNFSF10 ELAPOR1 RNASET2 PCSK1N SF3B6 LAIR2 THADA CCDC50 PTMS RHOH BUD31 MDH1 OST4 PPP1R35 FTL COTL1 MEAF6 ECHS1 TNFRSF4 DUSP2 MSC ADSL TPST2 DMAC1 RESF1 TTC39C KLRG1 SIT1 CCDC167 CTSB SMAP2 DHRS7 RAD21 GLIPR2 SYPL1 TMC6 LAT HLA-DPA1 DCTN3 B3GNT2 LBH SIGMAR1 ANKRD55 NOP58 PDIA6 UCP2 DLD UBXN11 PIK3IP1 BTG2 CLTA TAGLN2 JUNB IL10RA FOXP1 MTPN CST7 TUBB HLA-DRB1 S100A10 NR3C1 EIF3H SLC25A6 MYL4 TNFRSF1B HNRNPF ACTG1 COX6C COL3A1 NDUFB5 SEM1 SDHAF3 PTPRR CIB1 AP1S1 STMP1 EZR BTG1 MT1F HLA-F CORO1B ATP1B1 NPC2 KRT7 RORA ZNF706 DECR1 PELI1 CDC42SE2 ATP6V1F CD27 BANF1 CSRNP1 CAMK4 SRGN RTN4 SOCS3 LAG3 SH3BGRL3 GYPC GIMAP4 BATF ZNF267 LDHA RGS13 AQP3 CLK1 SOD2 IL7R IL27RA ID3 TUBA1B ELF1 PMAIP1 MT-ATP8 SPINT1 PRDX2 LIMS1 TPI1 ARPC5 SF3B1 DUSP1 TRIB2 PABPC1 LAPTM5 TNFRSF18 EVI2B NOSIP HLA-DPB1 PGM2L1 LRRC32 SLC2A3 CEP57 SRI MT2A SELENOM TMEM131L SLC12A9 CDIPT ADK PDCD10 FAS CIRBP ATP5MF ALOX5AP BIN1 CD52 ITGB2 TCF4 RAC2 TSPAN8 ID2 NRBP1 HPCAL1 PTPN6 GALT PPM1G DNAJA1

Column: bloodcandisc-2-450-s007.xlsx-ATL01_M1_vs_M3_4_ADT-Unnamed_2
Caption: we identified 681 upregulated and 91 downregulated genes in malignant cells (M01–30; Fig. 3H; **Supplementary Table S6**)  Supplementary Table 6
Genes (12): CD7 PECAM1 SELL NT5E CD69 CD99 CD82 CD274 CD19 CD52 CCR5 TFRC

Column: bloodcandisc-2-450-s007.xlsx-ATL03_mRNA-Unnamed_2
Caption: we identified 681 upregulated and 91 downregulated genes in malignant cells (M01–30; Fig. 3H; **Supplementary Table S6**)  Supplementary Table 6
Genes (214): SF1 NME2 LSR AAK1 RGS2 APLP2 FYB1 RHOB SUB1 TPST2 RHBDL1 WNK1 POF1B DDX5 PTHLH CADM1 PTGER3 TXN CSGALNACT1 TXK MARCKSL1 RIPOR2 LIMS1 RBMX2 CEP57 TCF7 CES1 LDOC1 BTG1 SHMT2 AKR1B1 TXNIP CNN2 AK5 EIF4A2 HNRNPK GYPC WSB1 LHFPL6 SMC4 TRAT1 TBXAS1 CCR7 COX5A CIB1 ACP5 CD320 FABP5 CD82 ZFP36L2 CCDC50 SAMD3 POLR2E MT2A CAPG INPP4B GIMAP4 TBL1XR1 AIRE ATP1B3 UQCR11 PPIA FCRL3 EEIG1 PLP2 HLA-A NPDC1 LEF1 PAGE5 N4BP2L2 LTBP4 NOSIP ELK3 ANXA1 EIF2A LMO4 HLA-DPB1 SEMA4D AP2M1 TPM4 EEF2 JUNB RGL4 MYL12B LAMP1 ITGB2 PTPRC SH3YL1 COMMD6 ANKRD10 SLC25A6 TEX264 PDLIM1 IFITM1 ACTG1 C12orf75 S1PR4 ADTRP OAZ1 CDIP1 ALOX5AP GAPDH C12orf57 NDUFB5 TMEM256 NPM1 MKI67 GPR25 GSTK1 JPT1 LRRC32 CBLB LSM7 UQCRH STMN1 KLRG1 EPB41 TESC SPOCK2 MT-CO1 PLD1 NABP1 BAIAP2L1 SRSF5 CCDC167 ITM2B GIMAP7 UCP2 HLA-DRA H2AJ PI16 PIK3IP1 MAST4 CCL3L1 MYADM MYO1E TSPAN32 UNC45B AKAP7 CD52 IFITM3 SPINK2 DENND2D GPX4 HMGB2 FOXP3 S100A4 MCM5 TM7SF3 HLA-DRB1 GATA3 HNRNPA1 CTSW DNAJC19 SORL1 ATP5F1D LSP1 PPA1 ARGLU1 VAMP8 LTB HCST SSR3 CD247 CD3D EVL KRT7 CTHRC1 RIC3 USP15 HMGN3 NSD3 TYMS SPINT2 SELENOT PTTG1 SYNE2 IL12RB2 CPNE2 HLA-B NINJ2 CD70 IFITM2 RNF7 CD3G IL7R H4C3 LGALS1 BSG CDK17 SERP1 SPINT1 TTN LY6E TNFRSF4 PRF1 GIMAP1 IL16 ITGA4 DGCR6L SELL LGALS3 ATXN1 SMARCA2 HLA-DPA1 TKT KLF13 TUBB FUT7 RUNX2 TLE5 THADA FCMR SLC40A1

Column: bloodcandisc-2-450-s007.xlsx-ATL03_ADT-Unnamed_2
Caption: we identified 681 upregulated and 91 downregulated genes in malignant cells (M01–30; Fig. 3H; **Supplementary Table S6**)  Supplementary Table 6
Genes (5): CD38 CCR4 CD82 TFRC CD4

Column: bloodcandisc-2-450-s007.xlsx-ATL30_mRNA-Unnamed_2
Caption: we identified 681 upregulated and 91 downregulated genes in malignant cells (M01–30; Fig. 3H; **Supplementary Table S6**)  Supplementary Table 6
Genes (185): NOSIP TMEM120A PTPRM S100A4 PI16 LAPTM5 CADM1 SMAD3 HDAC9 DDIT4 TRIM22 SORL1 TIMP1 TOM1 ITM2C CD5 CDKN2D BCL3 CRIP1 MAL GPR183 PMAIP1 SUPT3H TTC39C PTGER4 IL7R PRDX6 CES1 CORO1B GIMAP4 PIM3 STOM KCNN4 MVP IRF3 SDCCAG8 HPGDS DEGS1 PLSCR3 HSPA8 ZYX SHISA5 SEPTIN6 FLT3LG SH3BGRL3 ELOB HPCAL1 EZR TXN EPHA4 CD69 LMO4 ANXA2R SDR16C5 ZNF593 CAPG GABARAPL1 ATM RHOB WSB1 CEP57 HLA-DQA2 HLA-DRB1 FOXB1 TOB1 CD74 PRDM1 SYTL1 EIF3A KLF3 TRAT1 GADD45B ALPK2 GTSF1 STAT1 HLA-DMA LY6E CTSA ARHGAP15 HLA-B NR3C1 ALOX5AP MT2A MYL6 ELAPOR1 LAG3 PHLDA1 SPOCK2 ID2 SELL RGL4 HLA-DQA1 TSC22D3 ANXA1 CTHRC1 EEPD1 IFITM2 CIB1 ZNF706 AP1M1 KIR3DL1 RTKN2 SBDS FCMR TNFRSF4 NT5E HMGN3 APBB1IP TSHZ2 NSMCE1 CLIC3 HLA-DPB1 CD6 JAML PDE4D IER2 HERPUD1 KLRG1 JAK3 IFITM3 CCDC50 SLF1 RAB34 DUSP2 BHLHE40 KIR3DL2 PASK DDIT3 HLA-DPA1 GSTK1 NEFL HLA-DRB5 TNFAIP3 ITM2B IL32 AP1S2 TMEM123 ELF1 CBLB PTPRN2 SMARCA2 MAOB NPDC1 SCAMP4 SYNE2 HLA-DQB1 ITGB2 NFKBIA CTSC MFHAS1 MED15 CACNA2D4 TBL1XR1 ZNF80 ABRACL STAT3 TCF4 RGS2 KLF6 RBPJ HSP90B1 MBP ICAM2 SAMSN1 ARMC2 LDHA TNFSF10 CYCS S100A10 KRT7 ZCCHC12 BTG1 STK4 HLA-DRA ITM2A PPP1R15A HOPX SOCS3 CTSW CD82 CDC42EP3 MYOF ID3 LTB AKAP7

Column: bloodcandisc-2-450-s007.xlsx-ATL30_ADT-Unnamed_2
Caption: we identified 681 upregulated and 91 downregulated genes in malignant cells (M01–30; Fig. 3H; **Supplementary Table S6**)  Supplementary Table 6
Genes (12): ICOS TIGIT CD5 CD27 TFRC CD44 B2M CCR4 NT5E CD38 CD7 ITGA6

Column: bloodcandisc-2-450-s007.xlsx-Myeloid_mRNA-Unnamed_2
Caption: we identified 681 upregulated and 91 downregulated genes in malignant cells (M01–30; Fig. 3H; **Supplementary Table S6**)  Supplementary Table 6
Genes (159): CD14 TYMP CDKN2D TRIM22 ZEB2 PPP1R15A B2M MT-CO3 CD52 GBP2 VSTM1 SLC31A2 CD83 FCER1A ZFP36 AREG THBS1 MX2 TNF PLSCR1 STAT1 MT-ND3 NXT1 C1QA SLC2A3 IFIT3 SF3B5 PIM3 RBP7 HLA-DQB1 MX1 VAMP5 TUBA1B ZBED11 MT-ATP6 POLR2L CXCL8 NINJ1 OAS3 LY6E PCBP1 SPI1 APOBEC3A HLA-B FOLR3 HLA-DRB5 FOSL2 ZFP36L2 LGALS2 TMEM176A TNFAIP3 PDK4 GLUL HLA-E EIF1 NFKBIZ IRF1 OAS2 MT-CO1 LYN LAP3 BIRC3 ID1 CCL3L1 VSIG4 JUN TNNT1 CLEC12A CD55 CCL4L2 CMTM6 MT-ND6 ASAH1 ICAM1 FCGR3A CXCR4 DYNLL1 SULT1A1 PPIF TIMP1 CYTIP CCL3 PSME2 VSIR CDA IL1B H1-2 HLA-DRB1 GADD45B ETS2 G0S2 MNDA IFITM3 CXCL2 MT2A GBP5 IER2 S100A10 ID2 DUSP2 ANPEP MT-ND4L CCL4 MT-ATP8 IFITM1 CD163 SERPING1 NCF1 MT-CO2 ZDHHC1 LYZ CTSC CEBPD GABARAPL1 MS4A4A HBEGF CTSL ISG15 LILRB2 IFI27 HLA-C XAF1 MT-CYB IFI44L NAMPT MS4A7 TMEM176B MT-ND5 IRF7 IFITM2 HLA-DQA2 VMO1 IER3 EGR1 DDIT4 WARS1 SIGLEC1 H1-10 MCL1 EPSTI1 MT1X MT1E KLF2 IL1R2 HLA-A IFI6 RETN STXBP2 MAFB SOD2 PLAC8 KLF10 GBP1 NFKBIA ALOX5AP H1-4 KLF6 LSP1 RNF213

Column: bloodcandisc-2-450-s007.xlsx-Myeloid_ADT-Unnamed_2
Caption: we identified 681 upregulated and 91 downregulated genes in malignant cells (M01–30; Fig. 3H; **Supplementary Table S6**)  Supplementary Table 6
Genes (21): CD69 CD36 CXCR3 CD274 CCR4 PECAM1 CD38 ITGB2 NCR1 ITGB1 CD47 CD33 CD14 LAMP1 TFRC SIGLEC7 ITGA6 FCGR1A CD86 IL3RA ICOS
